Paper: PMC12621782
Gene lists read by software from the paper's tables and supplementary files (Rummagene). Names were converted to human gene symbols, whatever the organism studied; row order is not kept.

Column: media-4.xlsx-TFs-Transcription_Factors
Genes (60): BCL6, CTCF, CUX1, DLX1, ELF1, ESRRA, FOXA1, FOXK2, GRHL2, HAND2, HMBOX1, IKZF3, IRF2, KLF3, LMX1B, MAX, MAZ, MGA, MTF1, NFIA, NFIB, NFIC, PATZ1, POU2F1, POU3F2, PRDM4, RBPJ, REST, RFX5, RREB1, SMAD3, SP2, SP3, SPDEF, TBX2, TBX3, TEAD1, TFAP2C, TFAP4, TGIF1, TRPS1, USF1, VEZF1, ZBTB11, ZBTB17, ZBTB7A, ZBTB7B, ZKSCAN1, ZNF143, ZNF148, ZNF24, ZNF281, ZNF384, ZNF410, ZNF574, ZNF652, ZNF692, ZNF740, ZNF768, ZSCAN21

Column: media-4.xlsx-TFs-Unnamed_1
Genes (27): BCL6, CTCF, FOXA1, FOXK1, GRHL2, IRF2, MAZ, MGA, NFIC, PATZ1, RBPJ, REST, RREB1, TFAP2C, TRPS1, YY2, ZBTB11, ZBTB17, ZBTB7A, ZBTB7B, ZNF148, ZNF16, ZNF24, ZNF281, ZNF574, ZNF652, ZNF740

Column: media-4.xlsx-TFs-Unnamed_2
Genes (51): BCL6, CTCF, CUX1, ELF1, ELF2, ELK4, FOXA1, FOXK1, FOXK2, GRHL2, HAND2, IRF2, KLF3, MAZ, NFATC3, NFIA, NFIB, NFIC, NFIX, OVOL2, PATZ1, PAX9, POU2F1, RBPJ, REST, RREB1, SMAD3, SOX4, SP1, SPDEF, TFAP2A, TFAP2B, VEZF1, ZBTB11, ZBTB17, ZBTB24, ZBTB7A, ZKSCAN1, ZNF143, ZNF148, ZNF189, ZNF24, ZNF35, ZNF384, ZNF410, ZNF524, ZNF574, ZNF652, ZNF740, ZNF768, ZSCAN21

Column: media-4.xlsx-TFs-Red_site_IDs
Genes (42): BCL6, CTCF, CUX1, ELF1, FOXA1, FOXK1, FOXK2, GRHL2, HAND2, IRF2, KLF3, MAZ, MGA, NFIA, NFIB, NFIC, PATZ1, POU2F1, RBPJ, REST, RREB1, SMAD3, SPDEF, TFAP2C, TRPS1, VEZF1, ZBTB11, ZBTB17, ZBTB7A, ZBTB7B, ZKSCAN1, ZNF143, ZNF148, ZNF24, ZNF281, ZNF384, ZNF410, ZNF574, ZNF652, ZNF740, ZNF768, ZSCAN21

Column: media-4.xlsx-TFs-Unnamed_5
Genes (81): BCL6, BHLHE40, CTCF, CUX1, E2F3, E2F6, ELF3, ERF, ESRRA, FOXA1, FOXC1, FOXK1, FOXK2, FOXO1, FOXP1, GATA2, GATA6, GRHL1, GRHL2, HOXC12, IKZF2, IRF2, IRF9, JUND, KLF13, KLF3, KLF5, MAZ, MGA, MTF1, NFATC4, NFIA, NFIB, NFIC, NFKB1, NFKB2, NR2C2, PATZ1, PAX9, PBX1, PITX1, POU2F1, POU2F3, RBPJ, REST, RFX1, RFX5, RREB1, RUNX3, RXRB, SMAD3, SP1, SP3, TEAD1, TFAP4, TFDP1, TGIF1, TP53, TRPS1, USF1, VEZF1, ZBED4, ZBTB11, ZBTB14, ZBTB17, ZBTB24, ZBTB33, ZBTB7B, ZKSCAN1, ZNF143, ZNF148, ZNF24, ZNF281, ZNF384, ZNF460, ZNF524, ZNF574, ZNF652, ZNF768, ZNF8, ZSCAN21

Column: media-4.xlsx-TFs-Unnamed_6
Genes (39): BCL6, CTCF, CUX1, E2F3, ELF2, ESRRA, FOXA2, FOXK1, FOXK2, GATA6, HAND2, IRF2, KLF16, MAZ, MGA, NFIC, NFKB2, POU2F1, RBPJ, REST, RREB1, SMAD3, SP1, SP3, TEAD1, TGIF1, VEZF1, ZBTB11, ZBTB7A, ZBTB7B, ZEB1, ZKSCAN1, ZNF143, ZNF148, ZNF24, ZNF281, ZNF384, ZNF574, ZNF701

Column: media-4.xlsx-TFs-Unnamed_7
Genes (38): CTCF, CUX1, FOXK2, GRHL1, GRHL2, HSF2, IRF2, MAZ, MGA, MTF1, NFIB, NFIC, NFIX, PATZ1, POU2F1, RBPJ, REST, RREB1, SIX1, SMAD3, SP3, TFAP2A, TFAP2C, TP53, VEZF1, ZBTB11, ZBTB14, ZBTB17, ZKSCAN1, ZNF143, ZNF148, ZNF214, ZNF384, ZNF460, ZNF574, ZNF652, ZNF768, ZSCAN31

Column: media-4.xlsx-TFs-Unnamed_8
Genes (43): BCL6, CTCF, CUX1, E2F3, ESRRA, FOXK1, FOXK2, GATA6, GRHL1, GRHL2, IRF2, MAZ, MGA, MTF1, NFIB, NFIC, NFKB2, PATZ1, POU2F1, RBPJ, REST, RREB1, SMAD3, SP1, SP3, TEAD1, TGIF1, TP53, VEZF1, ZBTB11, ZBTB14, ZBTB17, ZBTB7B, ZKSCAN1, ZNF143, ZNF148, ZNF24, ZNF281, ZNF384, ZNF460, ZNF574, ZNF652, ZNF768

Column: media-4.xlsx-TFs-Unnamed_10
Genes (29): BCL6, CTCF, CUX1, FOXK1, FOXK2, GRHL2, IRF2, MAZ, MGA, NFIB, NFIC, PATZ1, POU2F1, RBPJ, REST, RREB1, SMAD3, VEZF1, ZBTB11, ZBTB17, ZBTB7B, ZKSCAN1, ZNF143, ZNF148, ZNF24, ZNF384, ZNF574, ZNF652, ZNF768

Column: media-4.xlsx-Histones-Histones
Genes (11): H1-0, H1-1, H1-10, H1-2, H1-3, H1-5, H2AZ2, H2BC18, H2BC21, H3-3A, H4C1

Column: media-4.xlsx-Histones-Unnamed_1; media-4.xlsx-Histones-Red_site_IDs
Genes (9): H1-0, H1-10, H1-2, H1-3, H1-4, H1-5, H2BC18, H2BC21, H3-3A

Column: media-4.xlsx-Histones-Unnamed_2
Genes (10): H1-0, H1-10, H1-2, H1-4, H1-5, H2AC25, H2AZ2, H2BC18, H2BC21, MACROH2A1

Column: media-4.xlsx-Histones-Unnamed_5
Genes (11): H1-0, H1-1, H1-10, H1-2, H1-4, H1-5, H2AC20, H2AZ2, H2BC21, H3-3A, H4C1

Column: media-4.xlsx-Histones-Unnamed_6
Genes (6): H1-0, H1-10, H1-2, H1-4, H2AC20, H2AZ2

Column: media-4.xlsx-Histones-Unnamed_7
Genes (9): H1-0, H1-1, H1-10, H1-2, H1-5, H2AC20, H2BC18, H2BC21, H4C1

Column: media-4.xlsx-Histones-Unnamed_8
Genes (10): H1-0, H1-1, H1-10, H1-2, H1-4, H1-5, H2AC20, H2AZ2, H2BC21, H4C1

Column: media-4.xlsx-Histones-Unnamed_10
Genes (6): H1-0, H1-10, H1-2, H1-4, H1-5, H2BC21

Column: media-4.xlsx-Histone_Modifying_Enzymes-Histone_Modifying_Enzymes
Genes (27): ASH1L, AURKA, BAP1, CSNK2A1, EHMT1, EZH2, HDAC2, KAT2A, KAT7, KAT8, KDM2B, KDM5A, KMT2A, KMT2B, KMT2C, KMT2E, NSD1, NSD2, NSD3, PPP1CA, PPP1CC, PRDM2, RIOX1, RIOX2, SIRT7, USP16, VRK1

Column: media-4.xlsx-Histone_Modifying_Enzymes-Unnamed_1
Genes (23): ASH1L, AURKA, BAP1, HDAC1, HDAC2, KAT7, KAT8, KDM2B, KDM5A, KMT2A, KMT2B, NSD1, NSD2, NSD3, PCGF3, PPP1CA, PPP1CB, PPP1CC, PRDM2, RING1, SETD1A, SIRT7, VRK1

Column: media-4.xlsx-Histone_Modifying_Enzymes-Unnamed_2
Genes (16): ASH1L, CSNK2A1, DOT1L, KAT2B, KAT7, KDM3B, KMT2A, KMT2D, KMT5B, NSD2, NSD3, PPP1CA, PPP1CC, PRDM2, RIOX2, SIRT7

Column: media-4.xlsx-Histone_Modifying_Enzymes-Unnamed_3
Genes (20): ASH1L, AURKA, BAP1, CSNK2A1, HDAC2, KAT7, KAT8, KDM2B, KDM5A, KMT2A, KMT2B, NSD1, NSD2, NSD3, PPP1CA, PPP1CC, PRDM2, RIOX2, SIRT7, VRK1

Column: media-4.xlsx-Histone_Modifying_Enzymes-Unnamed_5
Genes (34): ASH1L, AURKA, AURKB, BAP1, BRCA1, CSNK2A1, EZH2, HDAC1, HDAC2, KAT2A, KAT8, KDM1A, KDM1B, KDM2A, KDM2B, KDM3B, KDM5A, KMT2A, KMT2B, KMT2C, NSD1, NSD2, NSD3, PPP1CA, PPP1CB, PPP1CC, PRDM2, RING1, RIOX2, RNF40, SETD1A, SIRT7, USP16, VRK1

Column: media-4.xlsx-Histone_Modifying_Enzymes-Unnamed_6
Genes (28): ASH1L, AURKA, AURKB, BAP1, CSNK2A1, EZH2, HDAC1, HDAC2, KAT7, KDM1A, KDM2A, KDM2B, KDM3B, KMT2A, KMT2B, NSD1, NSD2, NSD3, PPP1CA, PPP1CB, PPP1CC, RING1, RIOX2, SETD1A, SIRT7, SMYD3, USP16, VRK1

Column: media-4.xlsx-Histone_Modifying_Enzymes-Unnamed_7
Genes (17): ASH1L, CSNK2A1, EZH2, HDAC1, KDM1A, KMT2A, NSD1, NSD2, NSD3, PPP1CA, PPP1CB, PPP1CC, PRDM2, RIOX2, SIRT7, USP16, VRK1

Column: media-4.xlsx-Histone_Modifying_Enzymes-Unnamed_8
Genes (27): ASH1L, AURKA, AURKB, BAP1, CSNK2A1, EZH2, HDAC1, HDAC2, KDM1A, KDM2A, KDM2B, KDM3B, KMT2A, KMT2B, NSD1, NSD2, NSD3, PPP1CA, PPP1CB, PPP1CC, PRDM2, RING1, RIOX2, SETD1A, SIRT7, USP16, VRK1

Column: media-4.xlsx-Histone_Modifying_Enzymes-Unnamed_10
Genes (17): ASH1L, AURKA, BAP1, CSNK2A1, HDAC2, KDM2B, KMT2A, KMT2B, NSD1, NSD2, NSD3, PPP1CA, PPP1CC, PRDM2, RIOX2, SIRT7, VRK1

Column: media-4.xlsx-Histone_Modifying_Enzymes-Unnamed_13
Genes (37): ACTL6A, ATXN7, ATXN7L3, BRD8, CREBBP, DMAP1, DR1, ENY2, EP300, EP400, EPC1, EPC2, ING3, KAT2A, KAT2B, KAT5, MBIP, MEAF6, MRGBP, RUVBL1, RUVBL2, SGF29, SUPT20H, SUPT3H, SUPT7L, TADA2A, TADA3, TAF10, TAF12, TAF5L, TAF6L, TAF9, TRRAP, USP22, VPS72, YEATS2, ZZZ3

Column: media-4.xlsx-Histone_Modifying_Enzymes-Unnamed_16
Genes (17): DNTTIP1, HDAC1, HDAC2, ING1, ING2, KDM1A, MIDEAS, RBBP4, RBBP7, RCOR1, RCOR2, RCOR3, SAP30, SAP30L, SIN3A, SIN3B, SUDS3

Column: media-4.xlsx-Histone_Modifying_Enzymes-Unnamed_19
Genes (22): AEBP2, ASH2L, DPY30, EED, EZH1, EZH2, JARID2, KMT2A, KMT2B, KMT2C, KMT2D, KMT2E, NSD1, NSD2, NSD3, RBBP4, RBBP5, RBBP7, SETD1A, SETD1B, SUZ12, WDR5

Column: media-4.xlsx-Histone_Modifying_Enzymes-Unnamed_22
Genes (23): BCOR, BCORL1, CHD4, GATAD2A, GATAD2B, HDAC1, HDAC2, KDM2B, MBD2, MBD3, MTA1, MTA2, MTA3, PCGF1, RBBP4, RBBP7, RCOR1, RCOR2, RCOR3, RING1, RNF2, RYBP, YAF2

Column: media-4.xlsx-Chromatin_Remodeling_Complexes-Chromatin_Remodeling_Complexes
Genes (25): ARID2, ATRX, BAZ1A, BAZ1B, BAZ2A, BAZ2B, BRD7, CECR2, CHD1, CHD3, CHD6, CHD9, MBD2, MBD3, RAD54L, RBBP7, RSF1, RUVBL2, SMARCA2, SMARCA4, SMARCAD1, SMARCC1, SMARCC2, SRCAP, SS18

Column: media-4.xlsx-Chromatin_Remodeling_Complexes-Unnamed_1
Genes (28): ATRX, BAZ1A, BAZ1B, BRD7, BRD9, CHD1, CHD2, CHD3, CHD5, CHD7, CHD8, GATAD2A, GATAD2B, HDAC1, HDAC2, HELLS, MBD2, MTA2, PBRM1, RBBP4, RUVBL1, RUVBL2, SMARCA1, SMARCA2, SMARCA4, SMARCA5, SMARCC1, SMARCC2

Column: media-4.xlsx-Chromatin_Remodeling_Complexes-Unnamed_2
Genes (11): ARID2, ATRX, BAZ1A, CECR2, CHD1, CHD6, CHD9, HELLS, MBD3, RAD54L, SRCAP

Column: media-4.xlsx-Chromatin_Remodeling_Complexes-Unnamed_3
Genes (20): ARID2, ATRX, BAZ1A, BAZ1B, BRD7, CECR2, CHD1, CHD3, CHD6, CHD9, HELLS, MBD2, MBD3, RAD54L, RUVBL2, SMARCA2, SMARCA4, SMARCC1, SMARCC2, SRCAP

Column: media-4.xlsx-Chromatin_Remodeling_Complexes-Unnamed_5
Genes (29): ARID2, ATRX, BAZ1A, BAZ1B, BAZ2A, BAZ2B, BPTF, CECR2, CHD3, CHD4, CHD6, CHD8, CHD9, HDAC1, HELLS, MBD2, MBD3, RAD54L, RBBP7, RSF1, RUVBL1, RUVBL2, SMARCA2, SMARCA5, SMARCAD1, SMARCC1, SMARCC2, SRCAP, SS18

Column: media-4.xlsx-Chromatin_Remodeling_Complexes-Unnamed_6
Genes (19): ARID2, ATRX, BAZ2B, CHD3, CHD4, CHD6, CHD9, HDAC1, HELLS, MBD3, RAD54L, RBBP7, RSF1, SMARCA2, SMARCA5, SMARCAD1, SMARCC2, SRCAP, SS18

Column: media-4.xlsx-Chromatin_Remodeling_Complexes-Unnamed_7
Genes (12): ARID2, ATRX, BAZ1A, BAZ2B, CHD3, CHD4, CHD9, MBD3, RAD54L, RBBP7, RUVBL1, SMARCA2

Column: media-4.xlsx-Chromatin_Remodeling_Complexes-Unnamed_8
Genes (21): ARID2, ATRX, BAZ1A, BAZ2B, CHD3, CHD4, CHD6, CHD9, HDAC1, HELLS, MBD3, RAD54L, RBBP7, RSF1, RUVBL1, SMARCA2, SMARCA5, SMARCAD1, SMARCC2, SRCAP, SS18

Column: media-4.xlsx-Chromatin_Remodeling_Complexes-Unnamed_10
Genes (12): ARID2, ATRX, BAZ1A, CHD3, CHD6, CHD9, HELLS, MBD3, RAD54L, SMARCA2, SMARCC2, SRCAP

Column: media-4.xlsx-Chromatin_Remodeling_Complexes-Unnamed_12
Genes (23): ACTL6A, ACTL6B, ARID1A, ARID1B, ARID2, BRD7, BRD9, CHDH, DPF1, DPF2, DPF3, INO80, PBRM1, SMARCA2, SMARCA4, SMARCB1, SMARCC1, SMARCC2, SMARCD1, SMARCD2, SMARCD3, SMARCE1, SS18

Column: media-4.xlsx-Chromatin_Remodeling_Complexes-Unnamed_13
Genes (11): BAZ1A, BAZ1B, BAZ2A, BAZ2B, BPTF, CECR2, RBBP4, RBBP7, RSF1, SMARCA1, SMARCA5

Column: media-4.xlsx-Chromatin_Remodeling_Complexes-Unnamed_14
Genes (13): CHD3, CHD4, GATAD2A, GATAD2B, HDAC1, HDAC2, MBD2, MBD3, MTA1, MTA2, MTA3, RBBP4, RBBP7

Column: media-4.xlsx-Chromatin_Remodeling_Complexes-Unnamed_15
Genes (7): ACTR5, ACTR8, EP400, INO80, RUVBL1, RUVBL2, SRCAP
